Gene lists read by software from the paper's tables and supplementary files (Rummagene). Names were converted to human gene symbols, whatever the organism studied; row order is not kept.

Genes (8): FRZB, ANXA5, RASSF3, PRR5, TBC1D19, KLF13, RASGRP1, WNT9A
Column: 41467_2024_53514_MOESM4_ESM.xlsx-Suppl_Fig_14B-Unnamed_4

Genes (5): IL6ST, RPS6KB1, BEND7, DDB2, UBE2T
Column: 41467_2024_53514_MOESM4_ESM.xlsx-Suppl_Fig_14B-Unnamed_14

Genes (5): IL6ST, IL11RA, RPS6KB1, DDB2, UBE2T
Column: 41467_2024_53514_MOESM4_ESM.xlsx-Suppl_Fig_14B-Unnamed_15

Genes (13): DDB2, WNT9A, BEND7, TBC1D19, FRZB, RPS6KB1, KLF13, IL6ST, RASGRP1, ANXA5, PRR5, RASSF3, UBE2T
Column: 41467_2024_53514_MOESM4_ESM.xlsx-Suppl_Fig_14B-Unnamed_16

Paper: PMC11502880
